Paper: PMC11074105
Source: Rummagene, which extracts columns of genes from supplementary tables. Genes are given as human symbols even where the study used another organism, and not in the table's order.

Column: 41419_2024_6695_MOESM1_ESM.docx-0-Supplemental_Table_1_qRT-PCR_primer_sequences
Genes (5): ATF3, PROM1, ABCB4, SOX2, GAPDH

Column: 41419_2024_6695_MOESM1_ESM.docx-1-Supplemental_Table_2_List_of_primary_antibodies
Genes (10): SOX2, PDCD6IP, PROM1, GFAP, CD63, ABCB4, GAPDH, ATF3, BCL2, CD9
